Gene lists read by software from the paper's tables and supplementary files (Rummagene). Names were converted to human gene symbols, whatever the organism studied; row order is not kept.

Genes (6): BRD2, OCA2, PLOD1, POMC, PRL, TBXT
Column: fendo-13-971993.nxml--Unnamed_0
Caption: maternal progesterone levels in the follicular phase (reference range: 0.31–1.52 ng/mL) are listed in **Table 1**  Hormone levels of the patientFSHLHEPTPRLCortisolACTHKGlu17OHP

Paper: PMC9651597
